Paper: PMC12568631
Gene lists read by software from the paper's tables and supplementary files (Rummagene). Names were converted to human gene symbols, whatever the organism studied; row order is not kept.

Column: 41589_2025_1949_MOESM1_ESM.pdf-59-Gene_ID; 41589_2025_1949_MOESM1_ESM.pdf-59-Gene_name
Genes (5): NOP2 TRIM33 FZR1 DCAF1 PES1

Column: 41589_2025_1949_MOESM5_ESM.xlsx-Fig_2b-Unnamed_0
Genes (692): PLXNB1 ZWINT SOX7 SLC16A9 DUSP15 KIAA0513 SCFD2 GTSE1 PGP OSR1 PIPOX GRIN2A CAMK2B EMID1 AIG1 CCL2 PLIN5 TDO2 A2M MAN1C1 FAM169A TSPAN4 FRAS1 TRPC3 CCKBR CX3CL1 ABCA8 EML6 UNC5D CD83 ABHD2 STS NCAPD3 SPARC ALPL KIZ FOLR1 PLPPR5 SLC1A5 RCBTB2 HIRIP3 TLCD1 PKM PTPN5 MGST2 KIF18B SERINC5 OAF CAV2 RDM1 PSME2 USP53 YPEL3 EDN3 ETV5 COTL1 POGLUT3 CCNB1 CCNA2 GSS CALM3 GOT1 ISOC2 KIF14 ATAD2 EPHB1 SNX7 HACL2 PEG10 TRIM69 NXPH4 BRI3BP GRIA4 ALDOA HIVEP3 SLC25A11 COX5A ZDHHC23 FAM131B TLN2 CHI3L2 CCNE2 CDK5RAP2 AMER2 GJC1 SCUBE3 SALL3 APOO NT5M SYNC CCND1 CCDC88C NMU RHNO1 PDLIM5 POLR2L FLRT2 KIF15 IGFBP6 PATJ LRR1 CD44 EPCIP PITPNM3 PTTG1 SLC25A5 NUCB2 APOBEC3B ADSS1 CDKN1C DOCK11 NPNT CACNA1E BMAL2 RAP1GAP FABP4 EFHD2 PHPT1 ITGA10 PLXNA2 TENM2 ITGA11 MCM4 RGS10 NEK2 MGLL ADAMTS2 TIMM10 TROAP LYN BAIAP3 PPP1R3G ARSF CYP1B1 MTCH2 RASEF WNK4 ELMO1 TRAK2 PHYHIPL RANBP3L IDH2 ACVR2B ARSL CHST2 TONSL SCG2 PIMREG MYLK CCDC167 MCTP1 LCTL CPEB4 ALCAM PLP1 GPD1L IFI27L1 DPP6 GBP5 COX7B COL23A1 HSPB7 WDR49 ORC6 SGO2 ARHGAP42 TSPAN13 FAABTP CD109 ISM2 FRAT1 AIF1L SAMD5 TUBG1 EFCC1 PLK4 FRMD4B PHF7 TACC1 LGALS1 MED13L LANCL3 RPH3A PAIP2B PGAM1 FBLN1 ATP2A1 KIF22 AURKA C12orf75 FUOM DKK3 BIRC5 NUSAP1 CRABP2 KDM7A CA14 CDCA3 AURKB CENPN UBE2C GMNN PCDH20 ITGB1BP1 COBL SHC2 ATP6V1G2 KCTD1 ESCO2 ABCD1 LDHA RECQL4 TOP2A ANGPTL4 FGF1 ETFB KIF2C LDLRAD4 RACGAP1 MRAP2 GBA1 MATN3 VSNL1 LINGO1 ADAM28 FCRLB COX8A PCDH7 CCNB2 AQP4 KIAA1755 LTBP1 LGR4 TCF19 ATP5F1B SLC27A3 NRP1 RFC5 BIN1 MITF VIT GAPDH FGD3 CKAP2L NEBL CALM1 FABP5 ULBP1 GADL1 SLC24A3 POSTN CCDC34 CDCA8 RASSF5 THY1 KIFC1 NDRG4 SERPINI1 ACTB PTHLH COLEC12 MOB3B COL4A6 IGFBP7 OLIG2 S100A4 ACTG1 APLN ARSJ TUBA4A IGFBP2 NRGN PLCH1 MAPT SLC25A15 LRRTM3 PLK1 KCNH5 ITPR1 MB PHACTR2 TPX2 NCAPG2 CHI3L1 NPR1 DUT CENPA SMOC1 C3orf52 ASPM CREB5 GALE SLC9A7 IGF1R FBLN7 INSYN1 LRRN2 CKS1B CHAF1A CREB3L4 ABCD2 SEMA5B HSP90B1 PIK3R3 REEP4 TIMP1 RAD54L RGCC CDK16 TMT1B SCN1A CHIA GABRB1 B3GNT7 AKNA TNS2 BCAR1 BTG1 MPP1 RNF26 ME3 MYO5A TENT5A RIPOR2 TMEM106C FEN1 ETV4 PCLAF C6orf15 TBR1 MAP2K1 ACSS3 SPOCK1 ESPL1 CDH6 CDC45 ZMYND10 DTYMK ZNF367 CORO1A HIP1 CDCA2 SYNPO2L DNAI3 CENPF PLEK PLBD1 TTK PHF19 RAMP1 FUCA2 PRRX2 ADAMTS18 ITGB3 KIF4A ACTN2 GJB2 GINS1 CRACDL IFI44L PXDN ANP32E PPFIBP2 RGS6 PHKA1 WDR86 RAB3IP CTSS CIMIP2A HEPH LHFPL6 KLF13 THBS4 MMP17 HOXC9 SAPCD2 CHEK1 EPOR HTATIP2 CHAC2 USP54 POC1A NNT PBK CHN1 WNT7A LRRC17 RUNX2 ALDOC GALNT5 CKAP5 CARD16 CACNG7 CNN2 LY6E YWHAH HROB LOXL1 COL6A6 APLP2 CDC25C CYCS ERCC6L SMIM10 TACC3 KCNG1 ZFP69B CREB3L1 SALL2 IQGAP3 SPC24 CXCR4 PGCKA1 COL15A1 NQO1 EMP3 OXCT1 AGT TSHZ3 COL9A3 OTUD7A GNG7 CYTL1 MPV17L2 SUV39H1 CDKN2D TRIM36 LNX1 CDO1 NUCKS1 NEU4 CDKN3 FREM1 LRRTM2 PRADC1 FCGBP B3GLCT COQ3 STK17A SLCO2A1 TEX2 ARHGEF2 CENPK CEP55 ASIC4 PC CASP1 COL8A1 EMC9 HASPIN NCAN SORBS2 SHCBP1 ADRB1 SORCS2 SULT4A1 KNL1 CHTF18 BMF SLC25A10 DLGAP5 CHPT1 DAPK1 EME1 CIB2 LY96 CALM2 PAPLN ACOT7 SRPX ADM2 CLSPN SHD LSM4 NAGA KCNIP1 SEMA3B TFRC PLB1 THSD1 TMSB10 PAH CENPM SPAG5 TIMP4 FBXO2 SPOCK2 NUF2 ANGPTL2 BUB1B RFFL ACADVL SEMA3A MAP3K7CL MXD3 PMP2 ACAT2 NUPR1 RRM2 LAMC3 CHRM3 OMG EFS NGEF SLC6A1 SLC43A1 LPAR1 TAMALIN SLC1A3 SCPEP1 CAVIN3 H2AX DSN1 FOXM1 POLA2 MAOB P4HA3 PIP5KL1 BCL2L12 ATP5F1E SPP1 ANOS1 MDH1 SLC24A2 CCND3 TMEM121 GSG1L CPPED1 SIPA1 TRIO APCDD1 SYTL5 CCDC74B LAMB1 FKBP2 SLC10A4 PSORS1C1 SSPN NDRG2 COL4A5 BCAN FAH MGP IL27RA PDRG1 SYT12 RHCG MELK YBX3 SUCLG1 TIPE3 COL26A1 TNS1 FN1 ATP1B1 HKDC1 SOWAHA EHD4 JPH1 ASTN2 SPTB UBE2T DHFR MPC1 GINS2 MTTP SRPX2 ACTN1 KANK4 LRRC1 DPT SLC15A2 ZCCHC24 SLC41A2 CDC20 EXO1 CCN4 LRRC32 RIBC2 LMTK1 TP53INP2 RPP25 ADAMTS10 RAB30 CASP4 EFNA1 TMEM108 CHDH IDH3A PRRT4 PTGR1 TMEM35A NUP210 ASF1B N4BP2L1 CDCA5 ITGA9 SOX4 USP43 FAM117B NID2 CST3 GJB1 SLC38A1 DPYD PARD3B BOLA3 OAS1 LRP4 KIF16B ACER3 GPR3 DPYSL5 KLHL32 LRRN3 MEST LEMD1 VAT1L BUB1 CA6 WDR62 TUBB4B KDELR3 LGI2 CHD7 CDH11 DCN HK1 CCDC80 GABBR2 CMTM5 KIF24 TMEM130 BCL7A CISD3 FAR2 PDGFD OAS3 TUBB6 CYP46A1 OLIG1 CTSV BRCA1 CENPW TGIF1 CNN3 CMC2 TJP1 ECM1 MKI67 ACKR3 SLC4A8 RAD51 CHST7 CPNE5 NDC80 NEB LUM RAB33A STRIP2 PLCD4 TPI1 OLFM2 PLEKHH2 MT3 KIF20A NPS MCUR1 INCENP LAMA4 CLYBL TK1 APLP1 ATP8B3 ACSBG1 PAQR8 RASL10B PPARG CAV1 ATP5MC3 SPARCL1 ENDOD1 STOM XRCC3 PDGFRA PLK2 FANCD2 TMTC1 GALNT17 SLC7A8 HR AKR1C1

Column: 41589_2025_1949_MOESM13_ESM.xlsx-Extended_Data_Fig_7a-Unnamed_0
Genes (301): PTCHD1 LURAP1L ATP8A1 ZBTB46 AQP4 OSR1 DOK5 COL9A1 JAM3 TMEM100 SEMA4D SLC1A2 TAMALIN TFAP2A C1orf94 CST3 MT3 FAM227A AHRR CDR2L ISM2 PHYHIPL LRRN1 ZNF521 FUT8 SRCIN1 TNFRSF11B EYA2 ADAMTS4 AK4 MAP3K1 SCN10A SHANK2 RAPGEF4 ADAM23 TMEM53 SHD MEST MTTP COL8A2 CHD3 TNXB BCHE NEU4 MGAT3 AMER2 PTGIS ZIC5 DACT1 PCBP4 ASIC4 FOXL2 MEF2C PLCE1 COL20A1 RASGRP1 PLXNC1 ELN PACRG SLC7A11 COLGALT2 WWC3 ARK2C MPPED2 CPXM1 NECAB2 SEMA6B MYCL NGFR TENT5B CLDN11 DNAH6 CEP83 PDE10A CDKN1C JAM2 PRKCZ PODXL2 SH3PXD2A GARNL3 DENND1B CLYBL FKBP7 LDLR SYNDIG1 PKDCC FLRT3 CBLB PREX1 MGLL LGR6 OGDHL IL17D TMEM255A SLC8A1 HOXC13 REM1 FABP7 TRIB3 ADM2 MYO5B RAB3IL1 PRRX2 OLFM1 CAMK1D LRRC1 IL20RA FAM107B ADAMTS7 REEP6 SCN5A FXYD7 MB21D2 NCOA7 GPR88 TENT5A CEMIP2 OGFRL1 SLC16A2 TAGLN3 CERKL MRAP2 RAB34 E2F8 SCN4A TNFAIP3 EFHD2 NID1 MYLIP NUPR1 HIVEP3 EPB41 CD82 IGF1R BCL11A GDF15 PIRT GNAI1 CSRP1 NMNAT3 LSMEM1 LDLRAD4 RIMS4 GPC2 TLCD1 MEX3B ASIC1 ABHD8 ZC4H2 IGDCC3 INAVA SCN1B PARP8 KLHL4 CHRM3 MCTP1 MDH1 BRSK2 SBK1 C6orf15 TIGD3 RELL1 NTNG2 CRACDL RASL12 NEO1 REM2 OPRD1 CMTM8 KLF4 TMEFF1 ERBB3 PNPLA3 CNRIP1 DDO CHD7 ALDH9A1 RFLNB ARFGEF3 SCUBE2 TRAPPC3 MXD1 PAX6 PHGDH PCDH1 MFNG CSMD2 FRAS1 TMEM178A TNFRSF1B RHBDL3 CD59 FHDC1 ABCB9 GSTT1 FGD3 EN1 OTUB2 CD200 TNR SEPTIN3 RLBP1 UBE2QL1 SYNE1 SCN1A GRIK3 CTNND2 C1QTNF6 TBX2 BEST3 NDNF RAP1GAP LGR5 WNT5A ITGA10 BMP7 C1orf162 GRIP2 TNS1 CBX2 SUCLG1 ZNF79 ZDHHC22 GASK1A SRC FOXN3 ADCY2 GCNT1 STK32A LRRN3 SLC9A7 STXBP5 KCNK3 ZIC2 ST8SIA5 ZBTB34 FAM110D SHF MBNL3 KCTD15 TMT1B CECR2 NDRG2 B3GNT7 SPSB4 CHST7 TP53I11 GLCCI1 GPRC5C ATP1A2 MID1 TRNP1 TEKT2 TACR1 BCAN DSEL JCAD FAXC WASF3 CEBPG PERP BEND7 KIF1A IGSF10 NFIL3 ADGRA1 HEY2 ARSF HRH2 ASCL1 PPP1R17 CEACAM1 PLEKHH1 DLL1 RUNDC3A KIF19 CIMIP2A NFATC4 ENTREP2 PTX3 SH3KBP1 HIVEP2 HSD17B8 MAFB TIMP4 SCN3A MASP1 KLHL14 YPEL1 CNTN2 GPR27 PMP2 EBF3 NYNRIN LIPG GJB2 SOX3 AKT3 FAR2 BHLHE41 CPNE5
